Paper: PMC9574492 (part 4 of 7)
Gene lists read by software from the paper's tables and supplementary files (Rummagene). Names were converted to human gene symbols, whatever the organism studied; row order is not kept.

Column: CTM2-12-e1084-s002.xlsx-Sheet1-Unnamed_222
Caption: obtained using a Keyence BZ‐X700 microscope (Keyence, Osaka, Japan). For antibody information, see Table **S1**  Supporting Information  Click here for additional data file
Genes (13): CASP10, CD2, CMAS, DNALI1, GAL3ST4, KIF2A, MARCKS, MS4A2, PKP1, RPL10, RPL21, SCAI, VDAC2

Column: CTM2-12-e1084-s002.xlsx-Sheet1-Unnamed_223
Caption: obtained using a Keyence BZ‐X700 microscope (Keyence, Osaka, Japan). For antibody information, see Table **S1**  Supporting Information  Click here for additional data file
Genes (13): CKMT1A, DNMT1, DPF1, EIF5, MSC, NECTIN4, PPP2R2C, PTMS, RNASE7, RPS27A, SARAF, SCAF11, ZG16B

Column: CTM2-12-e1084-s002.xlsx-Sheet1-Unnamed_224
Caption: obtained using a Keyence BZ‐X700 microscope (Keyence, Osaka, Japan). For antibody information, see Table **S1**  Supporting Information  Click here for additional data file
Genes (12): DNMT3A, FXYD3, MICAL2, MSMO1, MT-CO2, PIP, RSBN1L, SBSPON, TAGLN2, TCIRG1, TLE5, TRIM29

Column: CTM2-12-e1084-s002.xlsx-Sheet1-Unnamed_225
Caption: obtained using a Keyence BZ‐X700 microscope (Keyence, Osaka, Japan). For antibody information, see Table **S1**  Supporting Information  Click here for additional data file
Genes (11): ACTN4, CALCOCO2, DOCK10, FERMT1, KRT14, MSX2, MYEF2, PTGES3, RPL4, SBF1, UFL1

Column: CTM2-12-e1084-s002.xlsx-Sheet1-Unnamed_226
Caption: obtained using a Keyence BZ‐X700 microscope (Keyence, Osaka, Japan). For antibody information, see Table **S1**  Supporting Information  Click here for additional data file
Genes (10): BEND7, BOP1, CNTNAP3, DHCR24, DOLPP1, JUN, MTMR2, RPL19, RPLP0, SALL3

Column: CTM2-12-e1084-s002.xlsx-Sheet1-Unnamed_227
Caption: obtained using a Keyence BZ‐X700 microscope (Keyence, Osaka, Japan). For antibody information, see Table **S1**  Supporting Information  Click here for additional data file
Genes (11): ATP6V0B, DPAGT1, EIF4A2, KCNJ2, MVK, RGS12, RIMKLA, RPL22, S100A6, SLC2A12, SUGCT

Column: CTM2-12-e1084-s002.xlsx-Sheet1-Unnamed_228
Caption: obtained using a Keyence BZ‐X700 microscope (Keyence, Osaka, Japan). For antibody information, see Table **S1**  Supporting Information  Click here for additional data file
Genes (12): APCDD1L, CKMT1B, DPP4, MYH9, NPBWR1, NPNT, PDE10A, RPL8, RPS15, RPS9, S100A16, STAT3

Column: CTM2-12-e1084-s002.xlsx-Sheet1-Unnamed_229
Caption: obtained using a Keyence BZ‐X700 microscope (Keyence, Osaka, Japan). For antibody information, see Table **S1**  Supporting Information  Click here for additional data file
Genes (11): ACTN4, BEX3, DPYD, MANSC1, MYO1F, NTN4, PABPC1, S100A14, SDC1, WNK1, ZNF77

Column: CTM2-12-e1084-s002.xlsx-Sheet1-Unnamed_230
Caption: obtained using a Keyence BZ‐X700 microscope (Keyence, Osaka, Japan). For antibody information, see Table **S1**  Supporting Information  Click here for additional data file
Genes (12): BHLHA15, DNM1, DRG2, FABP5, HERPUD1, IGFBP7, MYO1G, RALGDS, RPS13, S100A13, SAT1, SH3RF3

Column: CTM2-12-e1084-s002.xlsx-Sheet1-Unnamed_231
Caption: obtained using a Keyence BZ‐X700 microscope (Keyence, Osaka, Japan). For antibody information, see Table **S1**  Supporting Information  Click here for additional data file
Genes (11): DST, FHDC1, MYO1D, MYOZ1, NUDT5, PRDX5, RPL14, RPS10, S100A11, TSPAN8, WFDC5

Column: CTM2-12-e1084-s002.xlsx-Sheet1-Unnamed_232
Caption: obtained using a Keyence BZ‐X700 microscope (Keyence, Osaka, Japan). For antibody information, see Table **S1**  Supporting Information  Click here for additional data file
Genes (10): C6orf141, DSTYK, EPPK1, GIPC2, HSPB1, MGAT4A, NAV1, RPL32, RPL37, S100A10

Column: CTM2-12-e1084-s002.xlsx-Sheet1-Unnamed_233
Caption: obtained using a Keyence BZ‐X700 microscope (Keyence, Osaka, Japan). For antibody information, see Table **S1**  Supporting Information  Click here for additional data file
Genes (11): CDK6, DUSP28, FUS, NCF2, PEBP1, PLCXD2, PLP2, RPL24, RXRA, SERPINA11, SYNGR2

Column: CTM2-12-e1084-s002.xlsx-Sheet1-Unnamed_234
Caption: obtained using a Keyence BZ‐X700 microscope (Keyence, Osaka, Japan). For antibody information, see Table **S1**  Supporting Information  Click here for additional data file
Genes (11): ATP5F1B, CARD10, CIRBP, DVL2, LGALS1, MESD, MGAT4A, NAA40, NDST1, RUNX2, ZFAND5

Column: CTM2-12-e1084-s002.xlsx-Sheet1-Unnamed_235
Caption: obtained using a Keyence BZ‐X700 microscope (Keyence, Osaka, Japan). For antibody information, see Table **S1**  Supporting Information  Click here for additional data file
Genes (12): ARHGAP25, DZIP1, EIF3K, EPHX2, ETFB, KCNG2, KCNQ1, NELFCD, RBMS3, RPL36, RPS29, RUNX1

Column: CTM2-12-e1084-s002.xlsx-Sheet1-Unnamed_236
Caption: obtained using a Keyence BZ‐X700 microscope (Keyence, Osaka, Japan). For antibody information, see Table **S1**  Supporting Information  Click here for additional data file
Genes (11): ATP10A, EBF1, EFNB1, HNRNPM, KIF5B, NELL1, RPL36AL, RUBCN, SLC2A1, TMEM123, ZFHX2

Column: CTM2-12-e1084-s002.xlsx-Sheet1-Unnamed_237
Caption: obtained using a Keyence BZ‐X700 microscope (Keyence, Osaka, Japan). For antibody information, see Table **S1**  Supporting Information  Click here for additional data file
Genes (12): CAPZB, CTSB, EBP, FLNA, NF2, PSMB3, RPL17, RPS7, RTN4RL1, SRM, WNT5A, WRAP53

Column: CTM2-12-e1084-s002.xlsx-Sheet1-Unnamed_238
Caption: obtained using a Keyence BZ‐X700 microscope (Keyence, Osaka, Japan). For antibody information, see Table **S1**  Supporting Information  Click here for additional data file
Genes (12): BCO2, BHLHE40, CYP39A1, DTX3, EDIL3, FKBP3, LGALS3, MT2A, NFIX, RAD51AP2, RPS4X, RTF1

Column: CTM2-12-e1084-s002.xlsx-Sheet1-Unnamed_239
Caption: obtained using a Keyence BZ‐X700 microscope (Keyence, Osaka, Japan). For antibody information, see Table **S1**  Supporting Information  Click here for additional data file
Genes (12): ABCC8, CFL1, CITED4, EFCAB12, EFEMP1, FJX1, NKD1, RAB5IF, RPS25, RTCB, SHTN1, WDR86

Column: CTM2-12-e1084-s002.xlsx-Sheet1-Unnamed_240
Caption: obtained using a Keyence BZ‐X700 microscope (Keyence, Osaka, Japan). For antibody information, see Table **S1**  Supporting Information  Click here for additional data file
Genes (11): AP2M1, ATP8B4, CCDC78, DDI2, DSG3, EFEMP1, NAMPT, NLK, RPS16, TMCO1, WEE1

Column: CTM2-12-e1084-s002.xlsx-Sheet1-Unnamed_241
Caption: obtained using a Keyence BZ‐X700 microscope (Keyence, Osaka, Japan). For antibody information, see Table **S1**  Supporting Information  Click here for additional data file
Genes (11): DST, DYNLL1, EEF1A1, EGR1, MIEN1, NOTCH1, PKM, RSBN1L, SEMA6D, SLC15A1, SLC25A5

Column: CTM2-12-e1084-s002.xlsx-Sheet1-Unnamed_242
Caption: obtained using a Keyence BZ‐X700 microscope (Keyence, Osaka, Japan). For antibody information, see Table **S1**  Supporting Information  Click here for additional data file
Genes (11): COX8A, CPS1, EHD3, FLNB, NOTCH3, RPL18, RPL31, RPSA, RRP1, TANK, ZG16B

Column: CTM2-12-e1084-s002.xlsx-Sheet1-Unnamed_243
Caption: obtained using a Keyence BZ‐X700 microscope (Keyence, Osaka, Japan). For antibody information, see Table **S1**  Supporting Information  Click here for additional data file
Genes (11): ADAMTS1, ARHGEF26, CAPZB, CTXN1, EIF2AK1, METTL8, MT-ATP6, NPPA, RPL27A, RPS19, RPS23

Column: CTM2-12-e1084-s002.xlsx-Sheet1-Unnamed_244
Caption: obtained using a Keyence BZ‐X700 microscope (Keyence, Osaka, Japan). For antibody information, see Table **S1**  Supporting Information  Click here for additional data file
Genes (11): C11orf58, EIF2AK2, ENPP4, IER5, MTREX, NRK, NTF3, RHOB, RPL7, TLX1, TUBB6

Column: CTM2-12-e1084-s002.xlsx-Sheet1-Unnamed_245
Caption: obtained using a Keyence BZ‐X700 microscope (Keyence, Osaka, Japan). For antibody information, see Table **S1**  Supporting Information  Click here for additional data file
Genes (12): EEF1B2, EIF2B4, HCN3, MTAP, MYO1E, NT5DC3, ROBO4, RPL37, RPS3A, SKIC3, SLC25A5, ZYG11A

Column: CTM2-12-e1084-s002.xlsx-Sheet1-Unnamed_246
Caption: obtained using a Keyence BZ‐X700 microscope (Keyence, Osaka, Japan). For antibody information, see Table **S1**  Supporting Information  Click here for additional data file
Genes (12): CAMKK1, CDC42SE1, ELK3, HNRNPA3, HSPA4L, LSM7, NUDT12, RAB27B, RPL35A, SLC2A10, TPM4, VCP

Column: CTM2-12-e1084-s002.xlsx-Sheet1-Unnamed_247
Caption: obtained using a Keyence BZ‐X700 microscope (Keyence, Osaka, Japan). For antibody information, see Table **S1**  Supporting Information  Click here for additional data file
Genes (11): CLCA4, COXFA4L3, EBP, ELL3, IRF9, LAMA1, MAP1LC3B, NUDT9, RPL22L1, RPLP0, RPS3

Column: CTM2-12-e1084-s002.xlsx-Sheet1-Unnamed_248
Caption: obtained using a Keyence BZ‐X700 microscope (Keyence, Osaka, Japan). For antibody information, see Table **S1**  Supporting Information  Click here for additional data file
Genes (12): CLCA2, ELMO2, FLRT2, IL6R, NXPE4, PHYHD1, PPP5C, RPL18, RPS27L, S100A13, TARS1, WSB1

Column: CTM2-12-e1084-s002.xlsx-Sheet1-Unnamed_249
Caption: obtained using a Keyence BZ‐X700 microscope (Keyence, Osaka, Japan). For antibody information, see Table **S1**  Supporting Information  Click here for additional data file
Genes (11): B4GALNT2, ELMO3, EVPLL, MT-CYB, OLFML1, RHOU, RP9, RPL27A, RPS20, SEC23B, WDR1

Column: CTM2-12-e1084-s002.xlsx-Sheet1-Unnamed_250
Caption: obtained using a Keyence BZ‐X700 microscope (Keyence, Osaka, Japan). For antibody information, see Table **S1**  Supporting Information  Click here for additional data file
Genes (12): CD24, CDK18, LGALS3BP, MIDEAS, MRFAP1, OAS3, ORAI2, PDXDC1, RORC, SNTB1, STOM, THBS2

Column: CTM2-12-e1084-s002.xlsx-Sheet1-Unnamed_251
Caption: obtained using a Keyence BZ‐X700 microscope (Keyence, Osaka, Japan). For antibody information, see Table **S1**  Supporting Information  Click here for additional data file
Genes (12): APOBEC3D, CCDC3, ELOVL7, ENPP2, JMJD1C, NEIL3, PABPC1L2A, PDE8B, PTOV1, RNH1, RPL30, SRI

Column: CTM2-12-e1084-s002.xlsx-Sheet1-Unnamed_252
Caption: obtained using a Keyence BZ‐X700 microscope (Keyence, Osaka, Japan). For antibody information, see Table **S1**  Supporting Information  Click here for additional data file
Genes (11): AOPEP, EMC8, MMP2, NRG2, ODR4, PABPC1L2B, PDK4, PSMB8, RNF169, RPL36, USH1C

Column: CTM2-12-e1084-s002.xlsx-Sheet1-Unnamed_253
Caption: obtained using a Keyence BZ‐X700 microscope (Keyence, Osaka, Japan). For antibody information, see Table **S1**  Supporting Information  Click here for additional data file
Genes (9): EMILIN1, GUCY1B1, MT-ND5, PADI2, RNF130, RPL11, RPS23, SERPINF1, TGIF2-RAB5IF

Column: CTM2-12-e1084-s002.xlsx-Sheet1-Unnamed_254
Caption: obtained using a Keyence BZ‐X700 microscope (Keyence, Osaka, Japan). For antibody information, see Table **S1**  Supporting Information  Click here for additional data file
Genes (10): DMKN, EEF2, EML5, GCNT2, NACA, PAK1IP1, RNF13, S1PR5, SCP2, USP18

Column: CTM2-12-e1084-s002.xlsx-Sheet1-Unnamed_255
Caption: obtained using a Keyence BZ‐X700 microscope (Keyence, Osaka, Japan). For antibody information, see Table **S1**  Supporting Information  Click here for additional data file
Genes (11): E2F7, ENDOD1, EPCAM, JAM3, MBD3, NDUFS8, PALM3, PAPPA, RNF103, RPL29, RPS18

Column: CTM2-12-e1084-s002.xlsx-Sheet1-Unnamed_256
Caption: obtained using a Keyence BZ‐X700 microscope (Keyence, Osaka, Japan). For antibody information, see Table **S1**  Supporting Information  Click here for additional data file
Genes (10): CDCA8, CYYR1, ENOPH1, MAP7, NOS1, PAPSS2, PKM, RNASET2, RPL11, RPL14

Column: CTM2-12-e1084-s002.xlsx-Sheet1-Unnamed_257
Caption: obtained using a Keyence BZ‐X700 microscope (Keyence, Osaka, Japan). For antibody information, see Table **S1**  Supporting Information  Click here for additional data file
Genes (9): ENPEP, FLT3LG, MRPL51, MT1M, NONO, PCDHB2, RMND5A, RPL19, TC2N

Column: CTM2-12-e1084-s002.xlsx-Sheet1-Unnamed_258
Caption: obtained using a Keyence BZ‐X700 microscope (Keyence, Osaka, Japan). For antibody information, see Table **S1**  Supporting Information  Click here for additional data file
Genes (9): DDX60, EBAG9, EPB41L2, PDZK1IP1, RANBP1, RIPPLY3, RPL12, RPLP0, TRPV6

Column: CTM2-12-e1084-s002.xlsx-Sheet1-Unnamed_259
Caption: obtained using a Keyence BZ‐X700 microscope (Keyence, Osaka, Japan). For antibody information, see Table **S1**  Supporting Information  Click here for additional data file
Genes (8): ARRB1, EPB41L5, PEX2, RHPN2, RIN1, RPL14, RPS11, UBXN4

Column: CTM2-12-e1084-s002.xlsx-Sheet1-Unnamed_260
Caption: obtained using a Keyence BZ‐X700 microscope (Keyence, Osaka, Japan). For antibody information, see Table **S1**  Supporting Information  Click here for additional data file
Genes (10): EPHA3, FRMD6, MLEC, PEX6, PLS1, PNMA3, PRPF4, RACK1, RHOU, SUB1

Column: CTM2-12-e1084-s002.xlsx-Sheet1-Unnamed_261
Caption: obtained using a Keyence BZ‐X700 microscope (Keyence, Osaka, Japan). For antibody information, see Table **S1**  Supporting Information  Click here for additional data file
Genes (10): CD164, ERGIC1, FBL, NOSIP, PAPLN, PGAP2, RHBDF1, RNF13, STAR, ZDHHC13

Column: CTM2-12-e1084-s002.xlsx-Sheet1-Unnamed_262
Caption: obtained using a Keyence BZ‐X700 microscope (Keyence, Osaka, Japan). For antibody information, see Table **S1**  Supporting Information  Click here for additional data file
Genes (9): CPEB1, ERI2, GNG5, PGC, RGS3, RPLP2, RPS6, TXNDC16, XBP1

Column: CTM2-12-e1084-s002.xlsx-Sheet1-Unnamed_263
Caption: obtained using a Keyence BZ‐X700 microscope (Keyence, Osaka, Japan). For antibody information, see Table **S1**  Supporting Information  Click here for additional data file
Genes (10): ABCA2, ARHGAP26, ERO1B, GPR27, INCENP, PHKG1, RGL2, RPS12, RPS14, SELENOS

Column: CTM2-12-e1084-s002.xlsx-Sheet1-Unnamed_264
Caption: obtained using a Keyence BZ‐X700 microscope (Keyence, Osaka, Japan). For antibody information, see Table **S1**  Supporting Information  Click here for additional data file
Genes (9): BCL2L11, CHI3L2, EVC, MAGED2, PLEC, RET, TFAP4, TGIF1, TRABD2A

Column: CTM2-12-e1084-s002.xlsx-Sheet1-Unnamed_265
Caption: obtained using a Keyence BZ‐X700 microscope (Keyence, Osaka, Japan). For antibody information, see Table **S1**  Supporting Information  Click here for additional data file
Genes (8): EXTL3, PAK6, PDLIM4, PLLP, RAD51AP1, REPS2, RPL13, UQCR10

Column: CTM2-12-e1084-s002.xlsx-Sheet1-Unnamed_266
Caption: obtained using a Keyence BZ‐X700 microscope (Keyence, Osaka, Japan). For antibody information, see Table **S1**  Supporting Information  Click here for additional data file
Genes (9): COPRS, DGKA, FAAH, PCYT1B, POPDC2, RELL1, RNF31, SCN8A, TNFRSF21

Column: CTM2-12-e1084-s002.xlsx-Sheet1-Unnamed_267
Caption: obtained using a Keyence BZ‐X700 microscope (Keyence, Osaka, Japan). For antibody information, see Table **S1**  Supporting Information  Click here for additional data file
Genes (10): CD55, FAAH2, GPRC5B, HNRNPLL, MAF, POSTN, RELB, RPS6, SAMD9L, ZNF367

Column: CTM2-12-e1084-s002.xlsx-Sheet1-Unnamed_268
Caption: obtained using a Keyence BZ‐X700 microscope (Keyence, Osaka, Japan). For antibody information, see Table **S1**  Supporting Information  Click here for additional data file
Genes (10): CDK19, DNAJB6, EEIG2, MGAT1, NPDC1, NUAK1, PLPP6, RDM1, RPL34, TPR

Column: CTM2-12-e1084-s002.xlsx-Sheet1-Unnamed_269
Caption: obtained using a Keyence BZ‐X700 microscope (Keyence, Osaka, Japan). For antibody information, see Table **S1**  Supporting Information  Click here for additional data file
Genes (10): ADCY3, ASB16, ASCL2, FAM107B, MT-ND1, PPM1B, RBMS3, SERINC5, SLC52A3, STEAP4

Column: CTM2-12-e1084-s002.xlsx-Sheet1-Unnamed_270
Caption: obtained using a Keyence BZ‐X700 microscope (Keyence, Osaka, Japan). For antibody information, see Table **S1**  Supporting Information  Click here for additional data file
Genes (10): C1orf162, DKC1, EIF5B, FAM117B, GBP2, GPI, PPP1R10, RAD9A, RBMS1, RPS15A

Column: CTM2-12-e1084-s002.xlsx-Sheet1-Unnamed_271
Caption: obtained using a Keyence BZ‐X700 microscope (Keyence, Osaka, Japan). For antibody information, see Table **S1**  Supporting Information  Click here for additional data file
Genes (8): HYCC1, LHFPL7, PDE4D, PPP1R11, RBM5, RPL26, TGFB1, VSIG2

Column: CTM2-12-e1084-s002.xlsx-Sheet1-Unnamed_272
Caption: obtained using a Keyence BZ‐X700 microscope (Keyence, Osaka, Japan). For antibody information, see Table **S1**  Supporting Information  Click here for additional data file
Genes (9): FAM133B, FOXA1, PPP1R16B, RBM25, RBMS3, RNF19A, RPL28, TMEM63A, UBXN10

Column: CTM2-12-e1084-s002.xlsx-Sheet1-Unnamed_273
Caption: obtained using a Keyence BZ‐X700 microscope (Keyence, Osaka, Japan). For antibody information, see Table **S1**  Supporting Information  Click here for additional data file
Genes (9): FBXO25, FRMD6, HMGB2, IDO1, PRDM8, RAVER1, RETREG2, RPL15, RPL32

Column: CTM2-12-e1084-s002.xlsx-Sheet1-Unnamed_274
Caption: obtained using a Keyence BZ‐X700 microscope (Keyence, Osaka, Japan). For antibody information, see Table **S1**  Supporting Information  Click here for additional data file
Genes (10): ADAMTS10, FEN1, GCNT1, IL7R, PRRT1, RASSF9, RETREG1, RPL13A, RPL9, TRIM24

Column: CTM2-12-e1084-s002.xlsx-Sheet1-Unnamed_275
Caption: obtained using a Keyence BZ‐X700 microscope (Keyence, Osaka, Japan). For antibody information, see Table **S1**  Supporting Information  Click here for additional data file
Genes (10): CCNG2, CREB3L4, FAM168A, PSCA, RASSF7, RPL23A, RPS12, RTRAF, SMYD2, SUV39H1

Column: CTM2-12-e1084-s002.xlsx-Sheet1-Unnamed_276
Caption: obtained using a Keyence BZ‐X700 microscope (Keyence, Osaka, Japan). For antibody information, see Table **S1**  Supporting Information  Click here for additional data file
Genes (10): CSNK1G1, DSC2, FAM174B, MYC, NID1, PPP1R9B, PSKH1, RASGRF1, RDH10, SLC25A6

Column: CTM2-12-e1084-s002.xlsx-Sheet1-Unnamed_277
Caption: obtained using a Keyence BZ‐X700 microscope (Keyence, Osaka, Japan). For antibody information, see Table **S1**  Supporting Information  Click here for additional data file
Genes (10): ASS1, CAPZA1, DISP3, DMKN, ENTREP1, GIMAP7, MGST3, PSMG4, RASD1, RPL4

Column: CTM2-12-e1084-s002.xlsx-Sheet1-Unnamed_278
Caption: obtained using a Keyence BZ‐X700 microscope (Keyence, Osaka, Japan). For antibody information, see Table **S1**  Supporting Information  Click here for additional data file
Genes (9): BIRC3, EIF5, MCRIP2, PDE11A, QSOX1, R3HDM1, RASA2, UBE2J1, VSIG8

Column: CTM2-12-e1084-s002.xlsx-Sheet1-Unnamed_279
Caption: obtained using a Keyence BZ‐X700 microscope (Keyence, Osaka, Japan). For antibody information, see Table **S1**  Supporting Information  Click here for additional data file
Genes (9): BCL10, GASK1B, PKNOX2, PPP1CC, RAC2, RARG, RPL5, SVIP, USP49

Column: CTM2-12-e1084-s002.xlsx-Sheet1-Unnamed_280
Caption: obtained using a Keyence BZ‐X700 microscope (Keyence, Osaka, Japan). For antibody information, see Table **S1**  Supporting Information  Click here for additional data file
Genes (9): CALM3, ERN2, FOXP1, LEO1, RAD18, RARA, RPS27A, TLL2, ZBED8L

Column: CTM2-12-e1084-s002.xlsx-Sheet1-Unnamed_281
Caption: obtained using a Keyence BZ‐X700 microscope (Keyence, Osaka, Japan). For antibody information, see Table **S1**  Supporting Information  Click here for additional data file
Genes (10): AR, CTSS, FAM20A, GIMAP1-GIMAP5, OLR1, PCGF2, PEX11A, RALGPS2, RBM20, UBE2D2

Column: CTM2-12-e1084-s002.xlsx-Sheet1-Unnamed_282
Caption: obtained using a Keyence BZ‐X700 microscope (Keyence, Osaka, Japan). For antibody information, see Table **S1**  Supporting Information  Click here for additional data file
Genes (10): BTG1, GATC, INKA2, LHFPL5, PSAP, RALBP1, RBM24, RYR1, SLIT1, STK38

Column: CTM2-12-e1084-s002.xlsx-Sheet1-Unnamed_283
Caption: obtained using a Keyence BZ‐X700 microscope (Keyence, Osaka, Japan). For antibody information, see Table **S1**  Supporting Information  Click here for additional data file
Genes (8): ARL4D, CDKN1A, CNTN3, EPSTI1, ITM2C, RAI1, RBM48, SATB1

Column: CTM2-12-e1084-s002.xlsx-Sheet1-Unnamed_284
Caption: obtained using a Keyence BZ‐X700 microscope (Keyence, Osaka, Japan). For antibody information, see Table **S1**  Supporting Information  Click here for additional data file
Genes (10): CCDC136, CYB561, FAM219B, FGFBP1, LAD1, MCM2, MYRF, RAD50, RECQL4, RPL3

Column: CTM2-12-e1084-s002.xlsx-Sheet1-Unnamed_285
Caption: obtained using a Keyence BZ‐X700 microscope (Keyence, Osaka, Japan). For antibody information, see Table **S1**  Supporting Information  Click here for additional data file
Genes (9): C1orf56, DENND1B, FAM227B, GNA15, LHX2, MUC2, RAC3, RER1, VWF

Column: CTM2-12-e1084-s002.xlsx-Sheet1-Unnamed_286
Caption: obtained using a Keyence BZ‐X700 microscope (Keyence, Osaka, Japan). For antibody information, see Table **S1**  Supporting Information  Click here for additional data file
Genes (10): ANKRD11, ASPHD1, CHCHD6, FAM53B, LCP2, R3HDM2, RABGAP1L, RHOJ, RNASE4, TXK

Column: CTM2-12-e1084-s002.xlsx-Sheet1-Unnamed_287
Caption: obtained using a Keyence BZ‐X700 microscope (Keyence, Osaka, Japan). For antibody information, see Table **S1**  Supporting Information  Click here for additional data file
Genes (10): ARHGAP44, CD2AP, DDX5, EEF1G, FAN1, KCNH3, RAB27B, RIMS3, TEDC2, TNFSF4

Column: CTM2-12-e1084-s002.xlsx-Sheet1-Unnamed_288
Caption: obtained using a Keyence BZ‐X700 microscope (Keyence, Osaka, Japan). For antibody information, see Table **S1**  Supporting Information  Click here for additional data file
Genes (10): ATXN1, BAMBI, FAT1, GPX1, MCM2, NPM3, RAB27A, RIN3, RPL35A, SAMHD1

Column: CTM2-12-e1084-s002.xlsx-Sheet1-Unnamed_289
Caption: obtained using a Keyence BZ‐X700 microscope (Keyence, Osaka, Japan). For antibody information, see Table **S1**  Supporting Information  Click here for additional data file
Genes (9): ANKRD13B, ATM, CBR1, CRAT, FAT4, PALLD, RAB25, RBBP4, RMI1

Column: CTM2-12-e1084-s002.xlsx-Sheet1-Unnamed_290
Caption: obtained using a Keyence BZ‐X700 microscope (Keyence, Osaka, Japan). For antibody information, see Table **S1**  Supporting Information  Click here for additional data file
Genes (10): CMTM6, COL23A1, FBLN1, GIMAP5, MAPK13, RAB17, RB1CC1, RNF213, RPL30, SLC18A2

Column: CTM2-12-e1084-s002.xlsx-Sheet1-Unnamed_291
Caption: obtained using a Keyence BZ‐X700 microscope (Keyence, Osaka, Japan). For antibody information, see Table **S1**  Supporting Information  Click here for additional data file
Genes (10): F12, FBN1, HOMER3, ITPR3, LRRC26, MAL, MRPS35, RAB11FIP4, RNLS, RPL7

Column: CTM2-12-e1084-s002.xlsx-Sheet1-Unnamed_292
Caption: obtained using a Keyence BZ‐X700 microscope (Keyence, Osaka, Japan). For antibody information, see Table **S1**  Supporting Information  Click here for additional data file
Genes (10): ACSL1, FBXL18, RAB11FIP1, RASGRP2, RNPS1, RPRD1A, RPS29, SLC25A45, SRSF9, WDR49

Column: CTM2-12-e1084-s002.xlsx-Sheet1-Unnamed_293
Caption: obtained using a Keyence BZ‐X700 microscope (Keyence, Osaka, Japan). For antibody information, see Table **S1**  Supporting Information  Click here for additional data file
Genes (8): BMP6, CCDC86, HNRNPA1, LDLRAP1, NDUFA3, OAS1, RAB11A, RPS6KA4

Column: CTM2-12-e1084-s002.xlsx-Sheet1-Unnamed_294
Caption: obtained using a Keyence BZ‐X700 microscope (Keyence, Osaka, Japan). For antibody information, see Table **S1**  Supporting Information  Click here for additional data file
Genes (9): ACBD5, AEBP1, FBXO33, GAPDH, PIM2, R3HDM4, RAB3GAP1, RSAD2, TMEM86A

Column: CTM2-12-e1084-s002.xlsx-Sheet1-Unnamed_295
Caption: obtained using a Keyence BZ‐X700 microscope (Keyence, Osaka, Japan). For antibody information, see Table **S1**  Supporting Information  Click here for additional data file
Genes (10): DOT1L, FBXO34, FUT2, GJA1, GSTO1, HIGD2A, MEAF6, PRR29, PYGB, RSPO2

Column: CTM2-12-e1084-s002.xlsx-Sheet1-Unnamed_296
Caption: obtained using a Keyence BZ‐X700 microscope (Keyence, Osaka, Japan). For antibody information, see Table **S1**  Supporting Information  Click here for additional data file
Genes (9): ANP32A, CLSPN, CYB5A, EHF, FBXO42, PWWP2B, RTCA, THEM4, TNFSF15

Column: CTM2-12-e1084-s002.xlsx-Sheet1-Unnamed_297
Caption: obtained using a Keyence BZ‐X700 microscope (Keyence, Osaka, Japan). For antibody information, see Table **S1**  Supporting Information  Click here for additional data file
Genes (10): CDH2, FCGR2C, GAS2L3, GJC3, ICAM2, MCL1, PWWP2A, RPL10, RUNX3, ZFHX3

Column: CTM2-12-e1084-s002.xlsx-Sheet1-Unnamed_298
Caption: obtained using a Keyence BZ‐X700 microscope (Keyence, Osaka, Japan). For antibody information, see Table **S1**  Supporting Information  Click here for additional data file
Genes (9): B4GALNT1, C1orf74, CYCS, DLG3, FCN2, HLA-DQB2, PURA, SEC62, TCF7

Column: CTM2-12-e1084-s002.xlsx-Sheet1-Unnamed_299
Caption: obtained using a Keyence BZ‐X700 microscope (Keyence, Osaka, Japan). For antibody information, see Table **S1**  Supporting Information  Click here for additional data file
Genes (9): CBR3, DKK1, FDFT1, HES1, PTTG1IP, S1PR2, SLC12A5, TMPO, TXNIP

Column: CTM2-12-e1084-s002.xlsx-Sheet1-Unnamed_300
Caption: obtained using a Keyence BZ‐X700 microscope (Keyence, Osaka, Japan). For antibody information, see Table **S1**  Supporting Information  Click here for additional data file
Genes (8): CAD, FCMR, FDPS, LHFPL2, PTS, RPL39, SASH3, SEC61B

Column: CTM2-12-e1084-s002.xlsx-Sheet1-Unnamed_301
Caption: obtained using a Keyence BZ‐X700 microscope (Keyence, Osaka, Japan). For antibody information, see Table **S1**  Supporting Information  Click here for additional data file
Genes (9): ATP10D, FER, FRMD4A, IMPACT, INSYN1, LEF1, POLR1D, PTPRK, SCG2

Column: CTM2-12-e1084-s002.xlsx-Sheet1-Unnamed_302
Caption: obtained using a Keyence BZ‐X700 microscope (Keyence, Osaka, Japan). For antibody information, see Table **S1**  Supporting Information  Click here for additional data file
Genes (10): FGD3, GCHFR, MZT2A, PTPN18, RPS28, RSAD2, SCPEP1, SORL1, TOMM40, UNC80

Column: CTM2-12-e1084-s002.xlsx-Sheet1-Unnamed_303
Caption: obtained using a Keyence BZ‐X700 microscope (Keyence, Osaka, Japan). For antibody information, see Table **S1**  Supporting Information  Click here for additional data file
Genes (9): BKGD, FGD6, GALNT1, MCM2, MDM2, PTPN13, SCUBE3, TOX3, ZBP1

Column: CTM2-12-e1084-s002.xlsx-Sheet1-Unnamed_304
Caption: obtained using a Keyence BZ‐X700 microscope (Keyence, Osaka, Japan). For antibody information, see Table **S1**  Supporting Information  Click here for additional data file
Genes (10): FGF10, GEMIN5, ONECUT2, PTP4A2, RAD21, RIPOR2, RPS17, SEMA4G, TBL1XR1, TRIM36

Column: CTM2-12-e1084-s002.xlsx-Sheet1-Unnamed_305
Caption: obtained using a Keyence BZ‐X700 microscope (Keyence, Osaka, Japan). For antibody information, see Table **S1**  Supporting Information  Click here for additional data file
Genes (8): FGF7, GP2, MIMS2, PLS3, PTK2B, RPS5, SELL, SERHL2

Column: CTM2-12-e1084-s002.xlsx-Sheet1-Unnamed_306
Caption: obtained using a Keyence BZ‐X700 microscope (Keyence, Osaka, Japan). For antibody information, see Table **S1**  Supporting Information  Click here for additional data file
Genes (10): C1orf116, CCR7, FGGY, IYD, JUND, LZTS1, NOTCH1, PAM, PTGFRN, SERPINE2

Column: CTM2-12-e1084-s002.xlsx-Sheet1-Unnamed_307
Caption: obtained using a Keyence BZ‐X700 microscope (Keyence, Osaka, Japan). For antibody information, see Table **S1**  Supporting Information  Click here for additional data file
Genes (9): COXFA4, FITM2, IPMK, IRF7, NTNG2, PTEN, SCN5A, SCPEP1, SFRP1

Column: CTM2-12-e1084-s002.xlsx-Sheet1-Unnamed_308
Caption: obtained using a Keyence BZ‐X700 microscope (Keyence, Osaka, Japan). For antibody information, see Table **S1**  Supporting Information  Click here for additional data file
Genes (9): FKBP1B, HIF1A, HMGCS2, MAFB, NPR1, POLR1E, PSTK, SGSM3, SNX4

Column: CTM2-12-e1084-s002.xlsx-Sheet1-Unnamed_309
Caption: obtained using a Keyence BZ‐X700 microscope (Keyence, Osaka, Japan). For antibody information, see Table **S1**  Supporting Information  Click here for additional data file
Genes (9): CENPX, FLI1, GBP2, IFI27L2, IHH, JAG2, PSME1, RUVBL1, SH2B3

Column: CTM2-12-e1084-s002.xlsx-Sheet1-Unnamed_310
Caption: obtained using a Keyence BZ‐X700 microscope (Keyence, Osaka, Japan). For antibody information, see Table **S1**  Supporting Information  Click here for additional data file
Genes (9): EEF1D, FGD1, FLRT2, H1-0, JAKMIP1, PSMB9, SH3BP2, SNX9, WDR3
